Paper: PMC6559804
Gene lists read by software from the paper's tables and supplementary files (Rummagene). Names were converted to human gene symbols, whatever the organism studied; row order is not kept.

Column: mmc2.xlsx-Pilocarpine_Chronic_rats-Genes_catalyzing_the_reaction
Caption: to transform the epileptic disease metabolic state back to a healthy one (Figure 1B; **Table S3**)  Table S3. Selected Metabolic Perturbations Predicted to Reinstate a Healthy Metabolic State, Related to Figure 1
Genes (68): ACADM ACAT1 ACHE ACOX2 ACSL1 ACSL3 AGL AKR1C4 AKR1D1 ALG5 AMACR BAAT BCO1 CAD CDS2 CERT1 CHDH CPT2 CRAT CYP27A1 CYP2C18 CYP39A1 CYP46A1 CYP4F12 CYP7A1 DDC DHODH DTYMK ENPP1 FADS2 FLAD1 FUCA2 GBA1 GBE1 GCDH GGH GNMT GOT2 GUSB HSD17B4 HSD3B2 MIOX NME4 NT5C3A NT5E PAH PDE9A PIPOX PLA2G3 PLCB1 PLD1 PRODH SCP2 SLC17A5 SLC19A1 SLC25A19 SLC25A20 SLC25A21 SLC27A2 SLC28A3 SLC29A1 SLC29A2 SLC37A4 SLC6A12 SLC6A14 SLCO2A1 UGCG UMPS

Column: mmc2.xlsx-Kainate_Chronic_rats-Genes_catalyzing_the_reaction
Genes (70): AACS ACLY ACOT2 ACOX2 ACSL3 ACSM1 AKR1A1 AKR1C4 AKR1D1 ALDH4A1 AMACR AMD1 ANPEP ASNS BAAT CAD CAT CRAT CS CTPS2 CYP27A1 CYP2E1 CYP7A1 DCTD DDC DHODH EPX GALE GAMT GATM GMPS GRHPR GSS HMGCS1 HSD17B4 MPO MTAP MTR NMNAT1 NT5C2 NT5C3A NUDT5 ODC1 PLPBP RBKS SCP2 SLC13A1 SLC13A2 SLC13A3 SLC13A4 SLC13A5 SLC16A1 SLC16A10 SLC19A1 SLC26A6 SLC27A1 SLC27A2 SLC2A13 SLC38A4 SLC38A5 SLC4A7 SLC5A1 SLC5A11 SLC5A2 SLC5A9 SLC6A9 SRM STS TH UMPS

Column: mmc2.xlsx-Ketogenic_diet_rats-Genes_catalyzing_the_reaction
Genes (79): AADAT ABCC1 ACADM ACOX2 AKR7A2 ALAD ALDOB ALG5 AMACR ASNS BAAT BTD CAD CERT1 CHAT COASY CPOX CPT2 CYP24A1 CYP2F1 DCK DHCR24 DHFR DHODH DMGDH EBP FADS2 FECH FPGS FTCD FUCA2 GGH GPD1 H6PD HAL HLCS HMBS HSD17B4 HSD3B2 KHK LIPC ME1 MTHFS NME4 NT5C NT5C3A PAH PCBD1 PCK2 PHOSPHO1 PPOX PTEN RFK SCP2 SDS SGPP1 SLC13A1 SLC16A10 SLC19A1 SLC1A5 SLC22A4 SLC25A1 SLC25A10 SLC25A20 SLC26A4 SLC26A6 SLC29A2 SLC36A1 SLC5A1 SLC5A7 SLCO2A1 SOAT1 STS TST UGCG UGT2B28 UROC1 UROD UROS

Column: mmc2.xlsx-Human_idiopathic_Epilepsy-Genes_catalyzing_the_reaction
Genes (65): ABCA1 ABCC1 ABCC4 ACOX1 ACP1 ACSL1 ANPEP AQP9 ASAH1 BPNT1 CAD CPT2 CYP2C9 CYP2F1 CYP4F12 DDC DEGS1 DHODH DUT FADS2 FASN FPGS FUCA2 GGH GOT1 GSR HMGCS2 KDSR LCT MTMR3 NANS NT5C2 NT5C3A PHOSPHO1 PRODH2 PTEN RFK SCD SDS SLC10A1 SLC15A2 SLC16A2 SLC18A3 SLC19A1 SLC22A5 SLC25A10 SLC25A19 SLC25A20 SLC26A4 SLC26A6 SLC28A3 SLC36A1 SLC38A4 SLC4A7 SLC5A1 SLC5A7 SLC6A14 SLCO1B1 SLCO2A1 SMPD3 SUOX THTPA UGT1A8 UMPS UPB1
